Paper: PMC4063414
Gene lists read by software from the paper's tables and supplementary files (Rummagene). Names were converted to human gene symbols, whatever the organism studied; row order is not kept.

Column: v1.xml-Table_1-Enzyme
Genes (6): GLS GLUD1 PFKM PGD PHGDH PKM
